Paper: PMC9396076 (part 2 of 2)
Gene lists read by software from the paper's tables and supplementary files (Rummagene). Names were converted to human gene symbols, whatever the organism studied; row order is not kept.

Column: mmc3.xlsx-Proteins-Unnamed_7
Caption: Supplementary Table S2
Genes (2041): A1BG, AAAS, AAMDC, AARS1, AASDHPPT, ABCB7, ABCB8, ABCD3, ABCE1, ABCF1, ABCF3, ABHD10, ABHD11, ABHD12, ABHD12B, ABHD14B, ACAA1, ACAA2, ACAD11, ACAD8, ACAD9, ACADM, ACADS, ACADVL, ACAT1, ACAT2, ACCSL, ACLY, ACO1, ACO2, ACOT13, ACOT2, ACOT7, ACOT8, ACOT9, ACOX1, ACOX3, ACP1, ACSL1, ACSL3, ACTC1, ACTG1, ACTL8, ACTN1, ACTN3, ACTN4, ACTR1A, ACTR1B, ACTR2, ACTR3, ADAD1, ADAM15, ADCK5, ADH5, ADK, ADPGK, ADPRS, ADRM1, ADSL, AFG3L2, AFM, AGFG2, AGK, AGPAT3, AGPS, AGT, AGTRAP, AHCY, AHSA1, AHSG, AIFM1, AIMP1, AIMP2, AIP, AK1, AK2, AK3, AK4, AKAP1, AKR1A1, AKR1B1, AKR1B10, AKR7A2, AKT2, AKTIP, ALDH16A1, ALDH18A1, ALDH1A2, ALDH3A2, ALDH4A1, ALDH6A1, ALDH7A1, ALDH9A1, ALDOA, ALDOC, ALG1, ALG13, AMACR, AMBP, AMDHD2, AMPD2, ANKRD13A, ANO10, ANXA1, ANXA11, ANXA5, ANXA6, ANXA7, AOX1, AP1B1, AP1G1, AP1M1, AP1S1, AP2A1, AP2B1, AP2M1, AP2S1, AP3B1, AP3D1, AP3M1, AP3S2, APBA1, APEH, APLP2, APMAP, APOA1, APOA2, APOC3, APOD, APOH, APOO, APOOL, APPL1, APRT, ARCN1, ARF3, ARF4, ARF5, ARF6, ARFGAP3, ARFIP2, ARG2, ARHGAP1, ARHGAP17, ARHGDIA, ARHGEF7, ARL1, ARL2, ARL3, ARL8A, ARL8B, ARMC1, ARMC10, ARMC9, ARPC1B, ARPC2, ARPC3, ARPC4, ARPC5, ARPC5L, ARPP19, ASAH1, ASF1A, ASL, ASMTL, ASPSCR1, ASTL, ATAD3A, ATAD3C, ATG3, ATG7, ATIC, ATL2, ATL3, ATOX1, ATP1A1, ATP2A2, ATP2B1, ATP2C1, ATP5F1A, ATP5F1B, ATP5F1C, ATP5F1D, ATP5F1E, ATP5IF1, ATP5ME, ATP5MF, ATP5MG, ATP5MJ, ATP5MK, ATP5PB, ATP5PD, ATP5PF, ATP5PO, ATP6AP1, ATP6AP2, ATP6V0A1, ATP6V0D1, ATP6V1A, ATP6V1B2, ATP6V1C1, ATP6V1D, ATP6V1E1, ATP6V1F, ATP6V1G1, ATP6V1H, ATPAF1, ATRN, AUP1, AURKA, AZGP1, B3GLCT, B3GNT2, BAG6, BAIAP2, BAIAP2L1, BANF1, BASP1, BCAP29, BCAP31, BCAT2, BCL2L10, BCL2L13, BCS1L, BDH1, BDH2, BLMH, BMP15, BNIP1, BOD1, BOLA2, BPGM, BPHL, BRAP, BSCL2, BSG, BTD, BTF3L4, BUB1B, BUB3, C11orf58, C15orf61, C1QBP, C1RL, C1orf50, CAB39, CABYR, CACNA1D, CACYBP, CAD, CALCOCO1, CALCOCO2, CALM2, CALR, CALU, CAMSAP1, CAMSAP3, CAND1, CANX, CAP1, CAPN2, CAPNS1, CAPRIN2, CAPZA1, CAPZA2, CAPZB, CARHSP1, CARMIL1, CARS1, CASC3, CASP3, CAT, CBR4, CCDC124, CCDC167, CCDC22, CCDC25, CCDC6, CCDC90B, CCM2, CCNB1IP1, CCNI2, CCS, CCT2, CCT3, CCT4, CCT5, CCT6A, CCT7, CCT8, CCZ1B, CD36, CD55, CD81, CD9, CD99, CDC37, CDC37L1, CDC42, CDCA3, CDH17, CDK1, CDK5, CDK5RAP2, CDK7, CDS2, CDV3, CELF1, CEMIP2, CENPE, CEP250, CERT1, CFAP44, CFL1, CFL2, CGREF1, CHCHD2, CHCHD3, CHCHD4, CHCHD6, CHEK1, CHGA, CHID1, CHMP3, CHMP4B, CHMP5, CHMP6, CHORDC1, CHP1, CIAO1, CIAPIN1, CIRBP, CISD1, CISD2, CIT, CKAP5, CKB, CKS1B, CLIC4, CLINT1, CLPB, CLPTM1, CLPTM1L, CLTA, CLTB, CLTC, CLVS2, CLYBL, CMC4, CMPK1, CNBP, CNDP2, CNN3, CNOT1, CNP, CNPY3, CNRIP1, COASY, COCH, COLGALT1, COMMD1, COMMD3, COMMD4, COMMD6, COMMD8, COMMD9, COPA, COPB1, COPB2, COPE, COPG1, COPG2, COPS2, COPS3, COPS4, COPS5, COPS6, COPS7B, COPS8, COPZ1, COQ9, CORO7-PAM16, COTL1, COX17, COX20, COX4I1, COX5A, COX5B, COX6B1, COX6C, COX7A2, COX7A2L, COXFA4, COXFA4L3, CP, CPEB1, CPNE1, CPOX, CPS1, CPSF3, CPT2, CRABP1, CRAT, CRELD2, CRISPLD1, CRK, CROCC, CRPPA, CRYM, CRYZ, CS, CSDE1, CSE1L, CSF1R, CSRP1, CSTB, CSTF2, CTNNA1, CTNNB1, CTNND1, CTPS1, CTSA, CTSB, CTSD, CTTN, CUL1, CUL3, CUL4B, CUL5, CYB5A, CYB5B, CYB5R3, CYBC1, CYC1, CYCS, CYFIP2, CYP20A1, CYP2S1, CYRIB, CZIB, DAD1, DAGLB, DAP3, DARS1, DBI, DCD, DCTN1, DCTN2, DCTN3, DCTN4, DCTPP1, DCUN1D1, DCXR, DDAH1, DDB1, DDHD1, DDOST, DDT, DDX1, DDX19B, DDX3X, DDX4, DDX43, DDX6, DECR1, DEGS2, DEPDC7, DERA, DERL1, DFFA, DGUOK, DHCR24, DHRS11, DHRS7B, DHX15, DHX29, DHX30, DHX36, DHX58, DIABLO, DIAPH1, DIAPH2, DLAT, DLD, DLG3, DLGAP5, DLST, DMAC2L, DNAH5, DNAJA1, DNAJA2, DNAJA3, DNAJA4, DNAJB1, DNAJB11, DNAJB6, DNAJB9, DNAJC10, DNAJC11, DNAJC13, DNAJC3, DNAJC7, DNAJC9, DNM1L, DNM2, DNMT1, DNPEP, DNPH1, DOP1A, DOP1B, DPCD, DPEP1, DPM1, DPP3, DPPA3, DPPA5, DPYSL2, DPYSL5, DRG1, DSTN, DTD1, DTYMK, DUSP3, DUT, DYNC1H1, DYNC1I2, DYNC1LI1, DYNC2I2, DYNLL1, DYNLL2, DYNLRB1, DYNLT1, ECH1, ECHDC1, ECHS1, ECI1, ECI2, ECSIT, EDF1, EEF1A1, EEF1A2, EEF1B2, EEF1D, EEF1E1, EEF1G, EEF2, EFHD2, EFL1, EHD1, EIF1AX, EIF2A, EIF2B3, EIF2S1, EIF2S3, EIF3A, EIF3B, EIF3CL, EIF3D, EIF3E, EIF3F, EIF3G, EIF3I, EIF3J, EIF3K, EIF3L, EIF3M, EIF4A1, EIF4A2, EIF4B, EIF4E, EIF4E1B, EIF4ENIF1, EIF4G1, EIF4G2, EIF4H, EIF5, EIF5A, ELANE, ELAVL1, ELAVL2, ELMOD2, ELOB, ELOC, EMC2, EML4, ENAH, ENDOD1, ENO1, EPB41L2, EPHX1, EPHX2, EPRS1, EPS15L1, EPSTI1, ERH, ERLEC1, ERLIN1, ERLIN2, ERMP1, ERN1, ERO1B, ERP29, ERP44, ESD, ETF1, ETFA, ETFB, ETFDH, ETHE1, EXOC4, EXOC5, EXOSC3, EZHIP, EZR, F13A1, FABP5, FAF2, FAHD2A, FAHD2B, FAM114A2, FAM13A, FAM8A1, FARSA, FARSB, FASN, FASTKD2, FASTKD4, FAU, FBLN1, FBXO2, FBXO22, FBXO7, FBXW12, FBXW9, FCSK, FDFT1, FDX2, FDXR, FECH, FETUB, FH, FHIP2B, FHIT, FIS1, FKBP1A, FKBP2, FKBP3, FKBP4, FLAD1, FLNA, FLNB, FMR1, FN1, FN3KRP, FNTA, FOCAD, FOLR1, FSCN1, FSD1, FTL, FUBP1, FUCA1, FXN, FXR1, FXR2, G3BP1, G3BP2, G6PD, GAA, GAB2, GABARAPL2, GALK1, GALNS, GALNT2, GALT, GANAB, GAPDH, GAPDHS, GARS1, GAS7, GBE1, GBF1, GC, GCA, GCAT, GCDH, GCHFR, GCLC, GCN1, GDA, GDAP1, GDF9, GDI1, GDI2, GEMIN5, GET3, GET4, GFER, GFM1, GFM2, GFPT1, GFUS, GGACT, GGH, GHITM, GIPC1, GIPC2, GIT2, GLA, GLB1, GLG1, GLMN, GLO1, GLOD4, GLRX, GLRX3, GLRX5, GLUD1, GM2A, GMDS, GMFB, GMPPA, GMPPB, GNAI3, GNAS, GNB1, GNL1, GNPDA1, GNPDA2, GNS, GOLM1, GOLPH3L, GOLT1B, GOT1, GOT2, GPD1, GPD2, GPHA2, GPHRA, GPI, GPS1, GPT2, GPX1, GPX4, GRB7, GRHPR, GRN, GRPEL1, GRPEL2, GRSF1, GSDME, GSK3A, GSKIP, GSPT1, GSR, GSS, GSTK1, GSTM3, GSTP1, GSTZ1, GTF2I, GTPBP10, GTSF1, GYG1, H1-8, H2BC15, H3C4, H4C6, HABP2, HABP4, HACD2, HACD3, HACL1, HADH, HADHA, HADHB, HARS1, HARS2, HAT1, HBA2, HBB, HBS1L, HDDC2, HDHD2, HDHD3, HDHD5, HECTD1, HENMT1, HEXA, HEXB, HGS, HIBCH, HIF1AN, HINT1, HINT2, HMGB3, HMGCL, HMOX2, HNRNPA1, HNRNPA2B1, HNRNPA3, HNRNPAB, HNRNPCL1, HNRNPD, HNRNPF, HNRNPH1, HNRNPH3, HNRNPK, HOOK1, HOOK3, HOXA1, HP, HPF1, HPR, HPRT1, HPX, HSBP1, HSCB, HSD17B10, HSD17B12, HSD17B4, HSDL1, HSDL2, HSP90AA1, HSP90AB1, HSP90B1, HSPA2, HSPA4, HSPA4L, HSPA5, HSPA6, HSPA8, HSPA9, HSPB1, HSPBP1, HSPD1, HSPE1, HSPE1-MOB4, HSPH1, HUWE1, HVCN1, HYI, HYOU1, IAH1, IARS1, IARS2, ICAM1, IDH1, IDH2, IDH3A, IDH3B, IDH3G, IDI1, IFT25, IGBP1, IGF2BP2, IGF2BP3, IGFBP1, IGFBP2, IGFBP3, IGFBP6, IGLL5, IGSF10, IL17B, ILF2, IMMT, IMPA1, IMPA2, IMPDH2, INPP1, IPO5, IPO7, IPO8, IPO9, IQCB1, IQGAP1, IRF6, ISCA2, ISCU, ISOC1, ISOC2, ISYNA1, ITGB1, ITIH1, ITIH2, ITM2C, ITPR1, ITPR2, ITSN2, IVD, IZUMO1R, JMJD7, JPT2, KALRN, KARS1, KCTD5, KDM1B, KGD4, KHDC3L, KHK, KIAA2013, KIF13B, KIF1A, KIF23, KIF2C, KIF5B, KIFBP, KLC4, KLHL18, KLHL7, KNG1, KPNA2, KPNA6, KPNA7, KPNB1, KRT2, KTN1, L2HGDH, LACTB, LACTB2, LAD1, LAMB1, LAMC1, LAMP1, LAMTOR1, LAMTOR2, LAMTOR3, LAMTOR4, LAMTOR5, LANCL1, LAP3, LARP1, LARS1, LASP1, LCMT1, LCT, LDHA, LDHAL6A, LDHB, LDHD, LDLRAP1, LETM1, LGALS1, LGALS4, LGALS8, LGMN, LIMA1, LIN7B, LMAN1, LMAN2, LMAN2L, LMF2, LNPEP, LNPK, LONP1, LOXL2, LPCAT1, LPIN2, LRG1, LRPAP1, LRPPRC, LRRC40, LRRC47, LRRC59, LSM1, LSM14A, LSM14B, LSM2, LSM3, LSM4, LSM6, LTA4H, LYPLA1, LYPLA2, LYPLAL1, LYRM4, LZIC, M6PR, MAD2L1, MAEL, MAGT1, MAN2C1, MANF, MAP1LC3B2, MAP1S, MAP2K1, MAP2K2, MAP4, MAP7D2, MAPK1, MAPK3, MAPKAP1, MAPRE1, MAPRE3, MARS1, MAT2A, MAT2B, MB21D2, MBOAT7, MCAM, MCAT, MCCC2, MCM2, MCM3, MCM6, MCTS1, MCU, MDH1, MDH2, MECR, MESD, METTL21A, MFF, MFN1, MGME1, MGMT, MGST2, MGST3, MIA2, MIA3, MICOS10, MICOS13, MIF, MINDY3, MISO1, MISP3, MKRN2, MLEC, MLF2, MLYCD, MMGT1, MMS19, MMUT, MOB2, MOGS, MON2, MPDU1, MPI, MRC1, MRM3, MRPL20, MRPL21, MRPL22, MRPL23, MRPL24, MRPL28, MRPL37, MRPL38, MRPL40, MRPL41, MRPL43, MRPL44, MRPL46, MRPL47, MRPS23, MRPS25, MT1F, MT1H, MT1X, MTAP, MTCH1, MTCH2, MTERF3, MTHFD1, MTMR14, MTMR3, MTOR, MTPN, MTR, MTX1, MTX2, MVB12A, MVD, MVK, MVP, MYDGF, MYH10, MYH11, MYH14, MYH9, MYL12A, MYL3, MYL6, MYL6B, MYLK, MYO18A, MYO1B, MYO5A, MYO5B, MYO5C, MYO6, MYOCOS, MZT2B, NAA50, NACA, NADK2, NADSYN1, NAE1, NAGK, NANS, NAP1L1, NAP1L4, NAPA, NAPB, NAPG, NAPRT, NARS1, NARS2, NASP, NAXD, NAXE, NBAS, NCEH1, NCK1, NCK2, NCLN, NDC1, NDRG1, NDRG3, NDUFA10, NDUFA12, NDUFA2, NDUFA5, NDUFA9, NDUFAB1, NDUFAF1, NDUFAF3, NDUFAF4, NDUFB9, NDUFC2-KCTD14, NDUFS1, NDUFS2, NDUFS3, NDUFS6, NDUFS7, NDUFS8, NDUFV1, NDUFV2, NECAP1, NEDD4L, NEDD8, NELL1, NEMF, NENF, NFS1, NFU1, NGRN, NHERF1, NIF3L1, NIPSNAP1, NIPSNAP2, NIPSNAP3A, NIT1, NIT2, NLN, NLRP11, NLRP13, NLRP14, NLRP2, NLRP4, NLRP5, NLRP8, NLRP9, NME1, NME1-NME2, NPC1, NPC2, NPEPPS, NPLOC4, NPM1, NPM2, NPM3, NPTN, NR2C2AP, NRAS, NRBP1, NSDHL, NSF, NSFL1C, NT5DC3, NTAN1, NTPCR, NUCB2, NUDC, NUDCD1, NUDCD2, NUDCD3, NUDT1, NUDT14, NUDT2, NUDT21, NUDT5, NUDT9, NUP133, NUP93, NUP98, NUTF2, OARD1, OAT, OCRL, ODR4, OGDH, OGDHL, OLA1, OOEP, OOSP2, OPA1, OPA3, OPALIN, ORM1, ORM2, ORMDL2, OS9, OSBP, OSBPL8, OSTC, OSTF1, OTOF, OTUB1, OTUD4, OTULIN, OVCH1, OXCT1, OXSM, OXSR1, OXT, P4HB, PA2G4, PABPC1L, PABPC4, PABPC4L, PABPN1L, PACSIN2, PADI6, PAFAH1B1, PAFAH1B2, PAFAH1B3, PAFAH2, PAICS, PAIP1, PAIP2B, PAK1, PAK2, PALM3, PANK2, PARK7, PARP16, PATL2, PBXIP1, PC, PCBP1, PCBP2, PCMT1, PCNA, PCP4L1, PCYOX1, PCYOX1L, PDAP1, PDCD5, PDCD6IP, PDCL, PDCL3, PDF, PDHA1, PDHB, PDHX, PDIA3, PDIA4, PDIA5, PDIA6, PDK3, PDLIM1, PDLIM2, PDP1, PDPR, PDXDC1, PDXK, PDXP, PEA15, PEBP1, PEDS1-UBE2V1, PELO, PEX11B, PFAS, PFDN1, PFDN2, PFDN4, PFKFB2, PFKL, PFKM, PFKP, PFN1, PFN2, PGA3, PGAM1, PGD, PGK1, PGLS, PGLYRP2, PGM1, PGM3, PGP, PGPEP1, PGRMC2, PGS1, PHACTR3, PHB1, PHB2, PHEX, PHF6, PHPT1, PHYHD1, PICALM, PIGK, PIGS, PIGT, PIGU, PIK3R1, PIN1, PIP4K2C, PIP4P1, PISD, PITHD1, PITPNA, PITRM1, PIWIL1, PIWIL3, PKM, PLAA, PLAAT3, PLB1, PLCG2, PLCL1, PLIN3, PLK1, PLS1, PLS3, PMPCA, PMPCB, PNLDC1, PNPLA6, PNPO, PODXL, POFUT1, POLDIP2, POLG, POLG2, POMGNT2, PON2, POR, PPA1, PPA2, PPAT, PPCDC, PPCS, PPIA, PPIB, PPID, PPIF, PPIH, PPIL1, PPM1A, PPM1B, PPM1F, PPME1, PPOX, PPP1CA, PPP1CB, PPP1R11, PPP1R7, PPP2CA, PPP2R1A, PPP2R1B, PPP2R2A, PPP2R5D, PPP4R1, PPP5C, PPP6C, PRADC1, PRDX1, PRDX2, PRDX3, PRDX4, PRDX5, PRDX6, PREB, PREP, PREPL, PRKAR1A, PRKAR2A, PRKCSH, PRKRA, PRMT5, PROSER1, PRPS1, PRPS2, PRPSAP1, PRPSAP2, PRSS3, PRUNE1, PRXL2A, PSAP, PSMA1, PSMA3, PSMA4, PSMA5, PSMA6, PSMA7, PSMB1, PSMB2, PSMB3, PSMB4, PSMB5, PSMB6, PSMB7, PSMC1, PSMC2, PSMC3, PSMC4, PSMC5, PSMC6, PSMD1, PSMD10, PSMD11, PSMD12, PSMD13, PSMD14, PSMD2, PSMD3, PSMD4, PSMD5, PSMD6, PSMD7, PSMD8, PSME1, PSMF1, PSMG1, PSMG3, PTBP2, PTDSS2, PTGES3, PTGFRN, PTGR1, PTK2, PTPA, PTPMT1, PTPN1, PTRHD1, PTS, PTTG1, PYCR1, PYGB, QARS1, QDPR, QNG1, RAB10, RAB11B, RAB11FIP5, RAB14, RAB18, RAB1A, RAB1B, RAB21, RAB22A, RAB27A, RAB2A, RAB2B, RAB3A, RAB3D, RAB3GAP2, RAB4A, RAB4B, RAB5B, RAB5C, RAB6A, RAB6B, RAB7A, RAB8A, RAB8B, RABGAP1, RABGGTA, RABIF, RABL6, RAC1, RACK1, RAD23B, RAE1, RALA, RALB, RAN, RANBP1, RANBP3, RAP1B, RAP1GDS1, RARRES2, RARS1, RARS2, RASA1, RBBP4, RBBP7, RBBP9, RBP1, RBP4, RBPMS2, RBX1, RCC2, RCN2, RDX, REEP4, RER1, RETREG3, REXO2, RHEB, RHOA, RHOT1, RIGI, RIMKLA, RINT1, RIOX2, RMDN3, RMND1, RNF114, RNF14, RNF40, RNF7, RNH1, RNPEP, RPA1, RPA2, RPA3, RPAP3, RPL10, RPL10A, RPL11, RPL12, RPL13, RPL13A, RPL14, RPL15, RPL17-C18orf32, RPL18, RPL18A, RPL19, RPL21, RPL22, RPL23, RPL23A, RPL24, RPL26, RPL27, RPL27A, RPL28, RPL29, RPL3, RPL30, RPL31, RPL34, RPL35, RPL35A, RPL37A, RPL38, RPL4, RPL5, RPL6, RPL7, RPL7A, RPL8, RPL9, RPLP0, RPLP1, RPLP2, RPN1, RPN2, RPS10, RPS11, RPS12, RPS13, RPS14, RPS15A, RPS16, RPS19, RPS2, RPS20, RPS21, RPS23, RPS24, RPS25, RPS26, RPS27A, RPS27L, RPS28, RPS29, RPS3, RPS3A, RPS4X, RPS5, RPS6, RPS6KA1, RPS6KA3, RPS7, RPS8, RPSA, RRAGB, RRAGC, RRBP1, RRM2B, RTCA, RTCB, RTN3, RTN4, RTN4IP1, RTRAF, RUVBL1, RUVBL2, SACM1L, SAMM50, SAR1A, SARS1, SARS2, SCAMP1, SCAMP2, SCARB2, SCCPDH, SCFD1, SCP2, SCRN2, SCYL1, SDF2L1, SDHA, SDHB, SDHC, SDSL, SEC13, SEC16A, SEC22B, SEC23A, SEC23IP, SEC24C, SEC61A1, SEC61B, SEC63, SEL1L, SELENOF, SENP8, SEPHS1, SEPHS2, SEPTIN11, SEPTIN2, SEPTIN7, SEPTIN9, SERBP1, SERPINA1, SERPINA3, SERPINA7, SERPINE2, SERPING1, SET, SFPQ, SFXN1, SFXN3, SFXN4, SGPL1, SH3BGRL2, SH3BP2, SH3GL2, SH3GLB1, SH3GLB2, SH3KBP1, SHMT2, SHOC2, SHTN1, SIL1, SIN3A, SIRT5, SKIC8, SKP1, SLC16A1, SLC1A4, SLC25A1, SLC25A10, SLC25A11, SLC25A12, SLC25A13, SLC25A15, SLC25A19, SLC25A20, SLC25A22, SLC25A25, SLC25A26, SLC25A3, SLC25A31, SLC25A4, SLC25A5, SLC25A6, SLC26A6, SLC27A4, SLC30A3, SLC35A4, SLC3A2, SLC66A3, SLC9A6, SLIRP, SMARCA2, SMS, SMYD5, SNAP29, SND1, SNF8, SNRPD3, SNRPE, SNX1, SNX12, SNX2, SNX3, SNX30, SNX4, SNX5, SNX9, SOD1, SORT1, SPCS2, SPCS3, SPDL1, SPOCK1, SPR, SPTAN1, SQOR, SRFBP1, SRI, SRM, SRP68, SRP72, SRPRA, SRPRB, SSBP1, SSR1, SSR4, ST13, STAM2, STAMBP, STAU1, STIP1, STK31, STK38L, STK39, STMN1, STMN2, STOM, STOML2, STRAP, STT3A, STT3B, STUB1, STX12, STX3, STX4, STX6, STXBP2, STXBP3, SUB1, SUCLA2, SUCLG1, SUDS3, SUGT1, SUMO1, SUMO2, SUN1, SUPV3L1, SURF4, SYAP1, SYNCRIP, SYNJ2BP-COX16, SYPL1, SYT2, SYVN1, TACC3, TACO1, TAGLN2, TALDO1, TARBP1, TARS1, TASOR2, TATDN1, TBC1D13, TBC1D15, TBCA, TBCB, TBCC, TBCD, TBCE, TCL1A, TCL1B, TCOF1, TCP1, TDRD6, TDRKH, TECR, TEX10, TEX2, TEX264, TF, TFAM, TFG, TGM7, THEM6, THNSL1, THOP1, TIGD1, TIMM13, TIMM23B, TIMM44, TIMM50, TIMM8A, TIMM9, TIMP2, TIPRL, TK2, TKFC, TKT, TLE6, TLE7, TLN1, TM9SF2, TM9SF3, TM9SF4, TMBIM1, TMED1, TMED10, TMED2, TMED3, TMED8, TMED9, TMEM109, TMEM11, TMEM126A, TMEM143, TMEM167A, TMEM205, TMEM245, TMEM256, TMEM41A, TMEM43, TMEM63B, TMEM97, TMSB10, TMSB4X, TMX1, TNFAIP8, TNPO1, TOLLIP, TOM1L1, TOMM22, TOMM34, TOMM40, TOMM70, TP53BP1, TPD52, TPD52L2, TPI1, TPM1, TPM3, TPP2, TPR, TPT1, TRAF2, TRAFD1, TRAP1, TRAPPC1, TRAPPC11, TRAPPC3, TRAPPC4, TRAPPC5, TRIM23, TRIM28, TRIM71, TRIP12, TRIP13, TRMT10C, TRMT112, TRRAP, TSFM, TSG101, TSLIG3A, TSLIG3B, TSLIG3C, TSN, TSNAX, TSTD1, TTC1, TTC16, TTC17, TTC9C, TTLL12, TTR, TUBA1C, TUBA4A, TUBAL3, TUBB, TUBB8, TUBB8B, TUBG1, TUBG2, TUBGCP2, TUBGCP3, TUFM, TULP3, TWF1, TXN, TXN2, TXNDC12, TXNDC15, TXNDC17, TXNDC5, TXNL1, TXNRD1, TYSND1, UBA1, UBA5, UBA6, UBAP2, UBAP2L, UBE2C, UBE2D3, UBE2G1, UBE2H, UBE2I, UBE2K, UBE2L3, UBE2M, UBE2N, UBE2O, UBE2Q2, UBE2T, UBE2V2, UBE2Z, UBFD1, UBQLN1, UBR4, UBXN1, UBXN11, UCHL1, UCHL3, UFC1, UFL1, UFM1, UFSP2, UGDH, UGGT1, UGP2, UHRF1, UHRF2, UMPS, UPF1, UPP1, UQCR10, UQCRB, UQCRC1, UQCRC2, UQCRFS1, UQCRH, UQCRQ, UROD, USO1, USP14, USP15, USP47, USP5, USP7, USP9X, UXS1, VAMP3, VAMP7, VAPA, VAPB, VAT1, VCL, VCP, VDAC1, VDAC2, VDAC3, VIM, VKORC1L1, VLDLR, VPS13C, VPS16, VPS25, VPS26A, VPS26B, VPS28, VPS29, VPS33A, VPS35, VPS36, VPS37C, VPS45, VPS4A, VTA1, VWA5A, VWA8, WARS1, WASHC4, WASHC5, WDCP, WDFY1, WDR1, WDR44, WDR54, WDR77, WDSUB1, WEE2, WFDC2, WFS1, WIPF2, WIPI2, XPNPEP1, XPO1, XPO7, XRCC6, YARS2, YBX1, YBX2, YBX3, YKT6, YRDC, YWHAB, YWHAE, YWHAG, YWHAH, YWHAQ, YWHAZ, ZAR1, ZAR1L, ZBTB40, ZDHHC13, ZFAND2A, ZP1, ZP2, ZP3, ZP4, ZSWIM3, ZW10
